Gene lists read by software from the paper's tables and supplementary files (Rummagene). Names were converted to human gene symbols, whatever the organism studied; row order is not kept.

Genes (20): AKT1, CDK1, CDK2, CDK4, EGFR, ERBB2, FN1, IGF1R, IKBKB, JAK2, KDR, LCK, LYN, MET, MTOR, NPM1, PIK3CA, PRKCA, SRC, TERT
Column: fphar-16-1654757.nxml-TABLE_1-Gene_name

Genes (8): AKT1, C2, C3, C4A, C5, EGFR, FN1, SRC
Column: fphar-16-1654757.nxml-TABLE_2-Name

Genes (102): ADRA1A, ADRA1B, ADRA1D, ADRB1, AKT1, ALK, BACE1, BAD, BCHE, BIRC2, BIRC3, BTK, CCNA1, CCNA2, CCNE1, CCNT1, CDK1, CDK2, CDK4, CDK9, CHRM4, CHRNA2, CHRNA3, CHRNA4, CHRNB2, CHRNB4, CSF1R, CSNK2A1, CSNK2A2, DRD1, DRD2, DRD3, DRD4, DRD5, DYRK1B, EGFR, EHMT1, EHMT2, ELANE, ERBB2, F10, F3, FLT1, FLT3, GHSR, GNRHR, HPGDS, HRH4, HTR1A, HTR1F, HTR2A, HTR7, IGF1R, IKBKB, INSR, JAK1, JAK2, KDR, LCK, LYN, MAPK14, MET, METAP1, MMP1, MMP3, MTOR, NEK2, NOS1, NOS2, NOS3, NPM1, NTRK1, PDE1A, PDPK1, PIK3CA, PIM1, PIM2, PIM3, PLK1, PRKCA, PRKCB, PRKCD, PRKCE, PRKCG, PRKCI, PRKCQ, PRKCZ, PTK2, REN, ROCK2, SIGMAR1, SLC10A2, SLC47A1, SLC6A3, SRC, STK33, TBXA2R, TERT, TGFBR1, TYRO3, WDR5, XIAP
Column: DataSheet2.xls-Sheet1-Appendix_2_CEP_target_gene_BPH_pathogenic_gene_and_intersecting_gene

Genes (30): ABCB1, ABCC10, ACHE, ALKBH1, ATXN2, BCHE, CBX1, CDC123, FEN1, GBA1, GLP1R, GMNN, GYPC, HDAC6, IDH1, IFITM1, IL12B, KDM4A, KDM4E, MAPT, NFE2L2, NPC1, RORC, SETMAR, SHMT1, SLCO1B1, SLCO1B3, SMAD3, TDP1, TUSC2
Column: DataSheet2.xls-Sheet1-Unnamed_1

Genes (8): DRD1, DRD5, KCNN1, KCNN2, KCNN3, PDE1A, RAD52, TF
Column: DataSheet2.xls-Sheet1-Unnamed_3

Genes (137): ABCB1, ABCC10, ACHE, ADRA1A, ADRA1B, ADRA1D, ADRB1, AKT1, ALK, ALKBH1, ATXN2, BACE1, BAD, BCHE, BIRC2, BIRC3, BTK, CBX1, CCNA1, CCNA2, CCNE1, CCNT1, CDC123, CDK1, CDK2, CDK4, CDK9, CHRM4, CHRNA2, CHRNA3, CHRNA4, CHRNB2, CHRNB4, CSF1R, CSNK2A1, CSNK2A2, DRD1, DRD2, DRD3, DRD4, DRD5, DYRK1B, EGFR, EHMT1, EHMT2, ELANE, ERBB2, F10, F3, FEN1, FLT1, FLT3, FN1, GBA1, GHSR, GLP1R, GMNN, GNRHR, GYPC, HDAC6, HPGDS, HRH4, HTR1A, HTR1F, HTR2A, HTR7, IDH1, IFITM1, IGF1R, IKBKB, IL12B, INSR, JAK1, JAK2, KCNN1, KCNN2, KCNN3, KDM4A, KDM4E, KDR, LCK, LYN, MAPK14, MAPT, MET, METAP1, MMP1, MMP3, MTOR, NEK2, NFE2L2, NOS1, NOS2, NOS3, NPC1, NPM1, NTRK1, PDE1A, PDPK1, PIK3CA, PIM1, PIM2, PIM3, PLK1, PRKCA, PRKCB, PRKCD, PRKCE, PRKCG, PRKCI, PRKCQ, PRKCZ, PTK2, RAD52, REN, ROCK2, RORC, SETMAR, SHMT1, SIGMAR1, SLC10A2, SLC47A1, SLC6A3, SLCO1B1, SLCO1B3, SMAD3, SRC, STK33, TBXA2R, TDP1, TERT, TF, TGFBR1, TUSC2, TYRO3, WDR5, XIAP
Column: DataSheet2.xls-Sheet1-Unnamed_4

Genes (5): ADRA1A, ADRA1D, HTR1A, HTR2A, SRD5A2
Column: DataSheet2.xls-Sheet1-Unnamed_7

Genes (96): ABCB1, ACHE, ADRA1A, ADRA1B, ADRA1D, ADRB1, AKT1, ALK, BAD, BCHE, BIRC2, BIRC3, BTK, CCNA2, CCNE1, CDC123, CDK1, CDK2, CDK4, CSF1R, CSNK2A1, DRD2, EGFR, EHMT1, EHMT2, ELANE, ERBB2, F10, F3, FEN1, FLT1, FLT3, FN1, GHSR, GLP1R, GNRHR, GYPC, HDAC6, HRH4, HTR1A, HTR2A, HTR7, IDH1, IGF1R, IKBKB, IL12B, INSR, JAK1, JAK2, KCNN3, KDR, LCK, LYN, MAPK14, MET, MMP1, MMP3, MTOR, NEK2, NFE2L2, NOS1, NOS2, NOS3, NPC1, NPM1, NTRK1, PDPK1, PIK3CA, PIM1, PIM2, PIM3, PLK1, PRKCA, PRKCB, PRKCD, PRKCE, PRKCI, PRKCQ, PRKCZ, PTK2, REN, ROCK2, SHMT1, SIGMAR1, SLC10A2, SLCO1B1, SLCO1B3, SMAD3, SRC, TBXA2R, TERT, TF, TGFBR1, TYRO3, WDR5, XIAP
Column: DataSheet2.xls-Sheet1-Unnamed_10

Paper: PMC12682793
